Paper: PMC3710262
Gene lists read by software from the paper's tables and supplementary files (Rummagene). Names were converted to human gene symbols, whatever the organism studied; row order is not kept.

Column: 1756-8935-6-20-S9.xlsx-Sheet1-Gene
Caption: to supplement a background consisting of the Agilent Human 1A gene set (Additional file **9**)  Additional file 9List of genes probed in custom microarray and their expression in this study, with an overrepresentation of known human histone modifying enzymes among other housekeeping genes for all 24 tissues culture cell lines  Click here for file
Genes (128): ASH1L ATF2 CARM1 CDY1 CDYL CLOCK CPA4 CREBBP DOT1L EHMT1 EHMT2 ELP3 EP300 EZH1 EZH2 GTF3C4 HAT1 HDAC1 HDAC10 HDAC11 HDAC2 HDAC3 HDAC4 HDAC5 HDAC6 HDAC7 HDAC8 HDAC9 HR HSPBAP1 JARID2 JMJD1C JMJD4 JMJD6 JMJD7 JMJD7-PLA2G4B JMJD8 KAT2A KAT2B KAT5 KAT6A KAT6B KAT7 KAT8 KDM1A KDM1B KDM2B KDM3A KDM3B KDM4A KDM4B KDM4C KDM4D KDM5A KDM5C KDM5D KDM6A KDM6B KDM7A KDM8 KMT2A KMT2E KMT5A KMT5B KMT5C MECOM NCOA1 NCOA2 NCOA3 NSD1 NSD2 NSD3 OGA PHF2 PHF8 PLA2G4B PRDM1 PRDM10 PRDM11 PRDM12 PRDM13 PRDM14 PRDM15 PRDM16 PRDM2 PRDM4 PRDM5 PRDM6 PRDM7 PRDM8 PRDM9 PRMT1 PRMT2 PRMT3 PRMT5 PRMT6 PRMT7 PRMT8 RIOX1 RIOX2 SETD1A SETD1B SETD2 SETD3 SETD4 SETD5 SETD6 SETD7 SETDB1 SETDB2 SETMAR SIRT1 SIRT2 SIRT3 SIRT4 SIRT5 SIRT6 SIRT7 SMYD1 SMYD2 SMYD3 SMYD4 SMYD5 SUV39H1 SUV39H2 TAF1 TYW5 UTY
